Paper: PMC8130512
Gene lists read by software from the paper's tables and supplementary files (Rummagene). Names were converted to human gene symbols, whatever the organism studied; row order is not kept.

Column: mmc2.xlsx-PhosphoSpike-gene
Caption: Scale bars, 5 μm (C and E). See also Figures S3–S5 and Tables 2, **S1**  Table S1. Phosphoproteomic data, related to Figures 4 and S4Contains raw count of filtered phosphoproteomic data and fold change analysis of phosphosites for human islet cells treated with purified Spike protein (PhosphoSpike) or SARS-CoV-2 (PhosphoSars). Unfiltered phosphoproteomic raw count data is also included (UnfilteredPhospho)
Genes (1334): SCRIB PECAM1 MON1A DBNL PTK2 BCLAF1 RAB6A FRYL TMEM163 DNAJC5 RIN1 SMCR8 PDS5B EGFR ALDOC SIN3A RETREG2 RAB11FIP2 MYH14 SYN1 DAB2 EPB41L3 ANGEL1 POGZ THOC5 PPL PCSK1 ARFGAP2 KIF13B DMXL2 SCG2 PGM3 SYNM MTUS2 XRN2 ARHGEF2 ULK1 ADGRL2 TLN1 CLCC1 GBF1 EPN1 BAIAP3 PTPRN2 EXOC7 NEFM LCP1 PWWP2A RALGAPA2 HNRNPUL2 KCTD12 TMEM200A STIM1 DMD RBM25 AFF4 MOB1A PCBP1 SLC35G2 ATP2C1 PLCB4 SCAF8 AFAP1 FARP2 CAV1 HNRNPH2 TMCC3 MAP4K4 HSPD1 LMNB2 EML1 PSMA5 STXBP1 POLR2A EEF2 MIA3 TRIM47 FAM169A SPTBN2 MEPCE RALBP1 TERF2IP CSTF2T CNP FARP1 KCNMA1 MAPRE3 GAREM1 KCNB2 JMJD1C RBM15B SLC16A2 PDLIM5 RAB12 TRUB1 VPS54 RRAGC SEPTIN6 NIPBL ARHGEF7 EIF3B WDTC1 INTS1 SIPA1L3 ARID1A ALKBH5 BAZ1A NUP210 CUL9 CTTN PGM2L1 C2CD5 CDC42BPG TRA2A ATP13A3 PSMD1 BCKDHA RNF123 TP53BP2 USP9X KRT7 TBC1D5 MCC MISP TMEM115 SPRED2 HSPA4 ABCE1 PPP1R13L CHGB CASR EXOC4 NBEA NHERF1 KCNH2 EIF4A3 GSK3A MARK2 PRUNE2 SLC35D3 CLK3 MLF2 DHX35 ZC3H13 EML4 MPZL1 TJP1 TPI1 NRDC SPATA13 DCAF6 ZNF316 TEAD1 NCAM1 FOXA2 PKP2 INPP4A PIKFYVE SLC9A1 RANBP2 REPS1 GORASP2 KHSRP ABLIM2 GTF3C3 PSMD4 EIF3CL EVI5 ARVCF TBC1D30 CFL1 MTSS1 ADD1 TSNAX MYO9B NUMBL MIOS KCNAB2 SEC22B MAP1B PRKD1 MFSD6 MARK3 PDCD4 SRPRB PHF3 PTPN23 NOP56 XRCC6 ARFGAP3 TMEM63C CGN CYBRD1 TOMM22 FASN YTHDF2 MAP2 CTNND1 SQSTM1 FAM120A UBE4B KTN1 PPP1R9B H4C15 NELFE MEF2A PPM1H RPS3 ACKR3 AP1M2 EPB41L2 DYNC1I1 KMT2D METTL3 DNM1L DENR CDS2 SNTB1 MAPKBP1 ARHGEF12 TRAPPC12 PUM2 TBC1D23 DCTN2 ENO2 AHSG GTF2I PWP1 USP6NL ARHGAP5 RBM15 BABAM1 ASAP1 N4BP1 MTOR CLTC DNM1 SYNPO PCLO PPP1R10 EXOC1 MTFR1L PKN2 SNAPIN TWF1 SAFB2 LMBRD2 PARD3 PRPF6 PRPF38A AARS1 GSN CAP1 ZNF318 GPS1 ZC3H14 SPTAN1 FTSJ3 PITPNC1 CHD7 HPS4 PDLIM2 ATF7IP DOCK7 CSNK1G3 ZC3HAV1 HMGXB4 MPDZ PARVA COIL DKC1 TCP1 TSC22D3 TGOLN2 PACS1 UGP2 PSEN1 CTDSPL2 TTLL12 PCDH1 SYNJ2 AHNAK SHROOM2 SLC35F6 HCFC1 STX7 HSF1 PPIP5K1 ABCF1 KANK2 SYNPO2 GOSR1 MEN1 ZNF148 VPS50 DST ARMC10 TRAPPC14 OSTM1 MAP3K2 DYNC1I2 KDM1A RSBN1L STRN3 ATP2A2 HSP90AB1 TOM1L1 YIPF6 JUN H1-4 WRNIP1 ADAR UBE2O PRKCH GRK5 TERF2 EPS15 PROX1 MED24 SLTM RAB11FIP5 WDR26 TIAM1 PRKCE PEX1 JUP ACACA CXADR COPB1 MYCT1 SUPT5H NUP205 CLASP2 ZFR FLVCR1 WASHC2A VIPAS39 LATS1 TP53BP1 HIRA PA2G4 PCM1 KLC3 CD44 STK26 PPP2R5D TC2N RANBP3 CAVIN1 PSMA3 WDR11 SUCO DDI2 CDC42EP4 HNRNPK MSH6 CHMP6 ENO1 SLC16A10 SLC7A2 MTCH1 TUBB RBBP6 EPB41L1 CDK11B AJM1 TBC1D15 PALM2AKAP2 EIF4ENIF1 C2CD4A HECTD4 ARHGAP1 KAT6A RIMS2 TANC2 POLR1F SIRT2 PAK2 FRMD8 PRPF31 SUMO1 CD2AP AHCTF1 RAVER1 UCHL3 CCDC6 PANK4 GPRC5C DPM1 SUN2 PRKAR2B SLC12A4 CADM4 IQGAP1 FAM76B CLASP1 NUP107 UBA1 IQSEC1 SUPV3L1 PTPN1 WASHC4 MLXIPL PPFIA3 UTP20 COPB2 OTUD4 ITPR3 THRAP3 CLIP1 BIN1 STX16 CLIP4 QSOX2 ABL2 PLEKHG3 PHKB TBC1D10B SIGIRR AP3D1 NSFL1C PHF2 SRSF1 TBC1D22A MAPK3 CPSF6 DOCK2 RIN2 RGPD2 SRP72 TASOR UBR1 PPP6R2 ZDHHC5 SEPTIN5 PACS2 NKX6-1 RALGAPA1 PLEKHA5 TMEM102 CCDC88A PI4KA ZMYM2 NCOA2 ADGRG2 RGL3 PKN1 PKP4 TOP2B TLK1 L3MBTL2 RALGPS2 STAT1 NCKIPSD ZBED6 GRB10 SSR3 NIBAN2 TBXA2R ERBIN EVL TKT HNRNPM PWWP2B TRAFD1 CHCHD3 TPD52L2 RBM4 YEATS2 PRKAR2A ANXA2 DDX47 ILF3 SYTL1 HDAC7 ABCC1 SPECC1L KBTBD11 SLC8A2 TMPO NF1 G3BP1 EHD2 DCP1A ACTB POP1 ACE2 RSL1D1 GAPVD1 CIC EIF4G1 PPIG ZKSCAN1 AGAP3 GRAMD2B AMPD2 LMO7 KDM6A LARP1 ABLIM1 SRRM2 KRT19 GOLM2 KRR1 STK11IP ENAH PHF8 ARHGEF11 GIT1 DLG1 CACNA1C NRBP1 SIPA1L1 RB1CC1 PAPSS2 SNTB2 USP5 KANK1 NUP188 NDRG3 STK11 TOM1 MARCKS PHRF1 BBX DPF2 TRIM2 CCAR2 PDZK1 CCNT1 HACD3 CLINT1 SPTB STK10 AFDN HOMER3 TASOR2 APOOL FLII UBAP2L VAPB CEP170B ZMYND8 PARP1 NEIL2 NELFB ZBTB7A UBA5 CEP170 NUP214 AKT1 AKR7A2 PPP6R3 DTX3L USE1 GFPT1 ARHGAP31 ATP11B PARN NUP35 NAB2 MCMBP ACACB ACTN4 COPA GTF3C4 TNIK NUFIP2 LYSMD2 WAPL ARHGEF17 OSBPL11 NDRG2 RPL5 KRT8 GIGYF2 RING1 PRPF40A DENND4A CRYBG3 KDF1 LARP4B TALDO1 POMT2 KRT18 KIAA0930 CANX RBM7 IRF2BP2 SH3KBP1 PGAM1 NHSL2 SIK3 ARHGAP12 ATP1A1 GZF1 SETD1A AGTPBP1 NUP98 MDC1 MCM2 RASIP1 PGRMC2 CHD3 ARAF FLRT3 HNRNPA3 PHLDB1 LRATD2 HNF4A SEPTIN7 ADCY6 PAK3 SHTN1 ESYT1 PPP1R12A MTSS2 MTX3 FLNB TPMT ITGA5 SCGN SLC7A14 MIA2 WDR20 FAM171B RFX3 ARL6IP4 USP8 SLC4A7 RUNDC3A USP7 EXOSC9 PRPSAP2 RAB11FIP1 ATL1 UBXN7 PPFIBP2 SCYL3 STK24 BLTP1 C5AR1 GGCT GPRIN1 HYCC2 GSK3B SOWAHC ARHGEF5 BPTF MAPK1 MYEF2 SYNRG GDAP1 EML3 COPE RAD23A DHX29 PRKAR1A RCC1 USP34 NKAP CCT2 RAPGEF1 RIMBP2 STRIP1 SYNE2 PDE3A H3C15 VDAC1 MCF2L TCF20 DOP1B SH3GLB2 SYTL4 ATP5F1A FUBP1 DDX24 CDK18 RBMX RBM39 PRKCD EIF4G2 COBLL1 PLEKHA1 BNIP2 PPP3CA CHD8 SLC3A2 KSR2 HDLBP SPINT2 FNBP4 MAST4 HNRNPA1 NUP50 TACC2 UNC50 TMEM192 NUP88 FLCN PIEZO1 HLTF TNS2 ALDH1A1 RASA4 SF3B2 MINK1 FKBP15 TAOK1 SKIC2 WDR70 TBC1D4 PGRMC1 PALS1 SLC4A10 MDN1 SNRNP70 ARFGEF1 GGT7 EPS15L1 YWHAB SLC6A17 BRD8 OXSR1 BCKDK MTA1 ILKAP IQGAP2 CDK10 BET1L RAP1GAP2 HTT REEP1 RB1 SCML2 WNK2 RAB7A PRRC2C MYH10 LIMA1 SMARCA4 ATRX NAV1 ICA1L DENND4C AKAP13 RPS6KA3 UCK1 RTN1 SLC23A2 MAP2K4 CHD9 SRRM1 CADM1 KLC2 MDP1 IRS2 AGAP1 SLC35B2 FKBP5 TMCC2 RAB3B MAST3 MED1 MACROH2A1 ACLY SLC1A1 MTMR2 PANK2 SEC31A STAT5B ARFGEF3 TRIM28 SAAL1 PRKAB2 PEA15 EIF4G3 GOLGB1 VWA5B2 ZBTB21 NES CNOT12 WDR44 SNRNP200 TRPM3 MYO5A KPNA6 PPAN-P2RY11 GRIPAP1 CKB ZC3HC1 CCNY PNPLA6 FBXO38 NOVA1 UBR4 PATL1 ARCN1 RELCH LPIN2 HNF1A PI4K2A GAPDH SMARCC2 GRAMD1C LRCH4 MYOF PUM1 TNS3 SLK MYLK RSRC2 PTPN3 DYNC1LI1 EEF1D TJP2 AKAP11 MLX GOLM1 NUP153 PPP4R3A ZDHHC2 MACROH2A2 NPM1 MTDH RAPH1 KHDRBS1 CADPS ANK3 ANXA4 CORO7 AP1AR PSEN2 USP24 TMEM238 MICAL3 TRIM3 ABI1 EIF2S2 SIRT1 PDS5A RNH1 SACK1H IARS1 U2AF2 PDPK1 ARFGEF2 INTS5 EPRS1 SON MVP BAIAP2 ITSN2 EEIG1 KSR1 MPST ALDOA PHIP KLC1 SLC4A4 PRKACA EIF3G STARD10 BRAF CTNNB1 EVA1A MAP4 RFX5 DTNA ARHGAP35 CPEB4 DHCR7 ARHGEF6 HNRNPD PLCL2 IRF2BPL CCNK RIPOR1 MAGEL2 REM2 STX10 AAK1 RMDN3 RBM10 NKTR RABEP1 MTFR1 SLC4A8 RRBP1 SCG5 RPS8 HDGF MINDY1 SUPT16H DOCK11 PAM FMN2 RIPK3 RBM14 SACK1F SF3B1 ANKS1A DNPH1 WDR77 TP53RK CAMSAP2 VARS1 PPP1CB TOMM20 ITPRID2 OCLN XPO4 THOC2 ENTPD4 LEMD2 SNAP23 SORBS2 MECP2 STUB1 SEC63 SLC2A13 BACC1 SLC30A1 DPYSL3 SLC35H1 ZNF687 MYH9 SGPP1 DPYSL2 REPS2 TBC1D1 ZBTB17 CACNB2 GNAS PELP1 ZBTB20 CHGA RRAD SEC14L1 AKAP12 CUL4B SNX17 EIF5B CASK EIF2A GCG MAP1S SH2D3A CAD HYOU1 SRPK2 SERINC1 HID1 RIC8A DAAM2 RAP1GAP BCL2L13 PPFIBP1 ADRA2A CCNL1 MORC2 AP3B1 LIMCH1 CHD4 PLEC RIPK2 RASAL2 DSG2 RTKN BET1 HSPA4L RETREG3 RAB3GAP2 ATP2B1 RASGRF1 IBTK IFI16 PI4KB BRCA1 PCK2 RAD23B RUFY3 RPRD1B AKAP1 ATF7 LAMTOR1 STXBP5L MTMR12 TTC39B WDR24 SBF1 LMNA VPS13D AP3B2 PPFIA1 RPRD2 ERCC5 NEDD4L PPP1R3E SYNE1 RRAS2 NBEAL2 CHMP2A LIPE RNF31 MAPK13 ANKRD28 KLC4 CRK SART3 PDE8B AGPS ATG2B GPRIN3 SHANK3 SLC7A8 SEC16A MTMR1 TMEM230 CHMP7 NSUN2 NEXN LYST KPNA3 CD47 TPR APPL1 GPN1 G3BP2 LDLRAP1 ARHGAP32 GRB14 ARHGAP17 TUBA1A PHLDB2 PFKFB3 MSN NUCLEOLIN HSD17B4 HARS2 CNKSR2 ADAM17 SLC1A4 RAB3IP FOXK1 CTNND2 MATR3 AKAP9 PLEKHA7 ASPSCR1 TRAPPC8 ACIN1 TBC1D25 CDK13 UBA6 SLC20A2 CTIF PTDSS2 VAT1 USP42 SUGT1 SH3BP4 PRKCQ BAIAP2L1 CTNNA1 LRRC47 ANKIB1 IRF2BP1 SYNJ1 TTC33 HP1BP3 LSM12 TBC1D9B GOLGA4 CHMP2B VPS26B AGFG1 NFIC ACAP2 CFL2 SYT13 FHDC1 VCL PDE8A FBXW9 LSM14A SYT7 TLE3 DDX51 STX1A NCOR2 LRCH2 TMF1 DMXL1 SNRK FSD1L MADD EPS8L2 DHX30 NCOA5 NUMA1 VPS13C STOML2 CTNNA2 PCYT1A CAMK2B DHX16 DDB2 DTD1 PGM5 SSB VCP SEC62 NOP58 VIM SH2D4A SND1 RPTOR BRI3BP HNRNPU LSR TRAM1 PALM3 TMEM51 CPSF4 EMD RTN4 HUWE1 LPIN1 AP2M1 UCKL1 MAP1A USP15 PLPPR4 TAGLN2 CLK1 CDH10 ATXN2L TRIP12 LARP7 TARDBP LRBA CSNK1D CAMK2D SEPTIN9 MDH2 RANBP10 SEC61B ABHD15 SCARF1 MAVS PRKD2 DIP2B BSN MTUS1 PPP1R37 AHCYL1 RSF1 SMAP2 PCYT2 PLA2G4A GPI ABI2 DYNC1H1 PHKA2 SLC43A2 BAG6 NAGK EPPK1 TFG NCOR1 CDH1 PTPN12 TCEA1 NMD3 USP47 ADD3 KCNJ6 MYO18A DLGAP4 AQP8 XKR7 GRIP1 NDRG1 CTPS1 HSP90AA1 SYAP1 SMAD2 EBAG9 TMX1 ABRAXAS1 TRAF2 BAZ1B TPD52 STXBP5 MACF1 MFF NEK9 HELZ2 VDAC2 PKP3 PALLD PFKFB2 CRMP1 SPTBN1 NECTIN2 EZR NEMF OPTN CCNYL1 FIP1L1 CDK17 TSC2 RCAN1 XRCC1 BORCS6 TMEM236 PHYHIPL SRSF11 PNPLA2 NSF CAMSAP3 PNKP SH3PXD2A RAI1 MPHOSPH8 CDK12 MPRIP RAB3GAP1 VAV2 SEC16B TJP3 MTMR6 NPDC1 PEBP1 TXNRD3 UPF1 PURB IGF2R SLC12A9 UGDH MYBBP1A NFRKB ITSN1 ZFYVE16 MAP3K7 DSP BLOC1S3 RNF20 C2CD2L WFS1 EVA1B ICAM1 PAK4 EDC4 GTPBP1 TOMM70 CARMIL1 KMT2A TP53I11 PNN TERF1 CCNT2 PSMD2 SRCIN1 PRKCA BCR MTMR9 CNKSR1 SPAST CD99 PDHA1 SAMD4B PGM1 LEMD3 HSPBP1 SRF VAMP8 YTHDC2 PDXDC1 MYCBP2 PAK1 TNS1 NACA GTF3C2 HECW2 ESYT2 KIF1A PPP1R12C RIPK1 DSTN RPUSD2 OSBP MYH11 GOLGA3 ASMTL KDM5A STBD1 SORBS1 USP39 POU2F1 ARHGEF16 USP16 MTMR7 RALGAPB NCK1 CMTR1 INTS3 PLEKHA6 TG OCIAD1 CCM2 PPP4R2 DYNC1LI2 PAXX LRCH1 HSPB6 KIAA1217 APEH CDR2 BAZ2A PTPRN FLNA SCFD1 RALGPS1 ZCCHC8 CLMN MAP4K3 ARHGAP21 KIF21A DAB2IP TOM1L2 DDX21 MACC1

Column: mmc2.xlsx-PhosphoSars-gene
Genes (1905): CLTC EIF3G DTX3L ZBTB21 EPS8L2 SYNJ2 PPP1CA PHF14 JUN KPNA3 SMARCA4 BABAM1 JUP NFIA RNF20 ARHGAP32 POM121C VDAC1 KDM5A LARP1B EGFR MACROH2A2 SLC2A1 PGRMC1 ATP2A2 ANKRD13D PATJ KANK2 KHDRBS1 ITPR3 UVRAG CCDC43 EIF4G1 PHKB EPB41L1 HNRNPM ACIN1 RREB1 NUP88 MIDEAS ICAM1 TACC1 LAMTOR1 KLC3 DMXL1 BRAF FAM193A RNF139 SSH2 VAMP8 ZC3HC1 ZC3H11A LRRFIP2 PFKFB3 PAG1 ELF1 SYN1 UBN2 HPS4 EPN1 SMARCC2 ARHGDIA PWP1 APPL1 HDAC2 CSNK1D GAS2L1 MYH9 ABRAXAS1 PATL1 PRKD1 OSBPL5 LIMCH1 MAPK3 SPTBN1 PTPN3 PCM1 LSR SLTM CPSF6 XRCC1 CDK11B FAM169A SEPTIN6 TBC1D25 BRF1 FNBP1L EHBP1L1 HSPA8 ZBTB17 POLD3 RIPK1 PPP1R12C SGPP1 OTUD4 TRAM1 NEFM PRP4K AFDN PCK2 LIPE CCNH AMOT SAFB2 TC2N LARP7 SUMO1 KRT13 HNRNPA1 SDAD1 MADD RBM6 POGZ MEF2A CCNT2 PHF21A ARHGEF38 YTHDC1 CEP170 PRPSAP2 AFF4 MTOR TMEM163 DENND5B POLR1F SLC1A4 NCOA3 SPATS2L STX7 GFPT1 ZC3H12C PACS2 VPS54 RAB12 SDCBP2 PI4KB GAPDH MICAL3 SYNPO TXNRD3 MARCKS EHBP1 KIDINS220 LRBA DNPH1 UBA5 PDXDC1 UNC5B ZRANB2 TRIM3 HELZ2 ATAT1 NAP1L4 CLU TLN1 SHANK2 SP1 CCT2 PFKP RPLP2 PGM3 CREBBP HID1 CSTF3 POU2F1 PRKAB2 GTF3C1 LIG1 MACC1 NIPAL2 SNAPIN KIAA1671 FARP2 PRRC2A HNF4A RASAL2 RASGRF1 DCTN2 MACROH2A1 AP1AR CD2AP SCRIB DDB2 SPP1 ACO1 RRAGC COBLL1 TBC1D9B SRC EXOC4 ZC3H4 RYBP PLEKHA6 USP24 PRKD2 PKM GPRIN1 NCOA5 TCF20 SPAG9 NOL3 RIPOR1 SIN3A TBC1D5 RSBN1L MTM1 HMGXB4 MOB1A TPRN CXADR PDIA3 GOLM1 DYSF YLPM1 FAM76B MAP2 PRAG1 SUPT5H ENTPD4 SACK1H TGS1 NKX6-1 CDC42EP1 MTFR1L THUMPD1 CTTN BORCS6 TRMT112 APOOL GOLPH3L PRKAB1 MAP3K7 SON YEATS2 EPPK1 PARD3 WDR3 NECTIN4 STX1A HNRNPUL1 RAD9A EPN3 TANC2 CDC42EP4 STX4 ITPRID2 ZNF687 CKB DPYSL2 TEAD1 SYNE2 APBA3 HSPA4 CHD4 CASK MATR3 SLC4A1AP CDC42EP3 SCYL2 BCR AAK1 RGS3 ARHGEF7 ARGLU1 PSD3 RPS6KA3 CDS2 SHANK3 TMEM238 KRI1 SIRT1 SCAF11 STK11 RBP1 SERPINB6 MAPK1 WDTC1 COIL ZDHHC2 PLIN5 PANK2 SLC20A2 CAPZA2 ACSS2 CD99 LARP6 PRUNE2 MAP3K20 DCAF5 ZNF655 TRIO VPS51 CDH11 PCYT2 RGS7 LDLRAP1 SART1 VAV2 CGN MTMR2 CFAP410 LEMD3 NIBAN2 ZKSCAN1 SIRT2 SNX12 CTNNB1 MYLK AP3B1 HYCC2 DHX16 ACLY DNAJC1 GTF3C4 PLCD1 CUL9 AKAP11 GGCT VSIR HYOU1 PDCD4 TBC1D2B ABL1 CDK10 SCFD1 NBN ACAP2 DDI2 NCAM1 PAM ASPSCR1 NUFIP2 TRAPPC9 MAPKBP1 HARS2 KIAA1217 ZDHHC5 CLK3 CAMKK1 PARVA FASN LUZP1 CEP68 RALY MYO18A GTPBP1 MTFR1 CCAR2 HSP90AB1 SRSF11 H2BC18 UGDH BRD8 MTX3 RPS6KA4 KANSL1 NAMPT GORASP2 DOCK9 UBXN7 BNIP2 SGTA ZC3H14 PRKAA2 ARHGAP1 FOXO1 CHMP2B SEC16B NSF TRIM47 MIGA2 PARD3B HLA-E OSBP UTP20 AP3D1 ARID3A EMD CLIP1 FAM114A1 IRS2 ARHGAP17 SRSF10 ENO2 FAM167A CREB1 RAPGEF6 RBM5 STBD1 RELB EIF4A3 SLC35F6 PHACTR4 IFIH1 CFTR KDM1A SIL1 SPIRE1 EEIG1 NUCB1 DCAF8 MSL3 MFSD6 MINDY1 TAF12 PRPF40B RPS5 ETFB BAG6 REST RBM15B SPAG1 PSEN1 TTC33 SDCBP ZBTB40 PRKCQ KIF13B CCNY DEPTOR HACD3 CDK11A SVIL PPP2R5D SRSF9 RABL6 CEP43 SAMHD1 YAP1 DLG3 SRSF2 SIRT6 STRN3 SNRK MON1B LSP1 ALKBH5 UGP2 PPP1CB AQP1 TSC22D3 ARHGEF28 WDR55 HSP90AA1 CD44 WRNIP1 KIF1C ERCC5 AGAP1 SP100 KMT2B CASP7 SPICE1 PPIP5K1 POLR2A EHMT1 PJA1 CDK16 XPC KANK1 GTF3C3 DYNC1H1 LARP4 MCRS1 ATP2B4 BICC1 SLC4A10 ACTB EIF2S2 FLRT3 RBM7 MECP2 VPS13C TSC2 IRAG1 KCNH2 ARHGEF16 TLE4 REM2 SHROOM1 USP34 SHTN1 SRP72 TOR1AIP1 RASEF HSPH1 MINK1 ARMCX1 ADAR LRRFIP1 HIVEP2 BCL9 DBT ARFGEF2 AFAP1 TRAF4 HNRNPK RALGAPA2 WDR77 AP3B2 SEC31A HOMER3 ZMYM2 PDE8A CTNND1 PGRMC2 GGT7 FNBP4 PER1 HNRNPU TMBIM1 NOP58 CNNM3 PWWP2A ZFHX3 KALRN CLDN23 TAGLN2 UBA1 DDX17 PGM1 USP42 PBX2 STK39 PSD G3BP2 ARFGAP3 TMEM200A MAPK4 DIP2B MIA2 DUOXA2 DAB2IP CCAR1 MDC1 ZFYVE16 DKC1 EFCC1 CAMSAP2 RALGPS2 ZBTB7A TUBB TBC1D10B SEC22B DYNC1I1 TAF3 FRMD8 UBE2O PGM2L1 NCKIPSD SYNRG RBM25 NAV2 NONO ENAH ARHGEF40 RAB11FIP2 PSMD1 NF2 VAT1 CIRSR TOMM20 APBA1 SACS RCAN1 ATP13A3 CHD8 BAZ1B TDP2 CALD1 ZDHHC14 SP3 NFIB EPRS1 TPD52L1 HNRNPUL2 DNAJC3 SNX17 MLIP SLC2A13 CADM1 TMEM230 GAK NAP1L1 ACKR3 MAP1S PRG4 STOML2 NUMBL ESYT2 MPRIP DOCK1 DAXX BACC1 TRPT1 CENPB MRTFA GAB1 ZRSR2 EIF3CL DENND4C DTD1 SSRP1 PPM1H TANC1 PA2G4 DENR ATP2B1 GNAS SH3KBP1 SAMD1 NEIL2 KLC4 NFX1 HSPB1 CLMN PAK3 ZC3H7A ARFGAP2 PCIF1 TXLNG SEPTIN5 NFATC2 GPN1 PACSIN3 ZFYVE19 MYH10 TRA2A IQSEC1 MPZL1 FAM120A RASIP1 ATAD1 CFL1 CDK14 HTATSF1 PPL SF3B2 VCL STRIP1 FXR2 CNOT2 WDR59 CHD7 RRP1B CHGB PPP4R2 TUBB4B ADD1 PLEKHA4 SYAP1 MAP1B TRIM56 CEP170B NUMB LUC7L2 ICA1L WASHC2A GON4L TOM1L2 MTCL1 SACK1B MPP2 CTDSPL2 OSTF1 SNX29 SIPA1L3 PLCH1 FBXW9 PEAK1 NCOA2 SMN1 MARK1 VWA5B2 RAB11FIP1 MPHOSPH8 H1-4 CPSF7 C2CD2 PUM2 KDM2A BAIAP3 SMAD3 ANAPC4 USP20 RAPGEF2 IGF2BP2 DOCK7 DCDC2 CCNYL1 KLC1 PLEC LRRC47 WDR70 NUP98 ARHGEF1 FLCN SPAST CLK1 MTSS2 TOMM22 CPD GAS2 SPEN IGFBP3 CDK18 GATM DSP STUB1 LARP4B NPM1 RETREG3 ITGA3 PPM1G NACA NUP153 SAMD4B TNRC6B TBC1D10A CWF19L2 MAST4 MAVS SSH3 GDAP1 SRSF6 PRPF3 RAB6A N4BP1 LYSMD2 SLC35G2 RANBP2 STAG2 ZBED6 AGFG1 AP1M1 ZNF185 MYOF ZCCHC8 STXBP1 TCOF1 DPP3 PDS5A NAV1 MEPCE CRYBG3 NEK9 PPFIA1 SDF4 TRIM28 ARFIP1 RPL24 DLG1 ZHX3 NUP35 NCOR2 SLC6A17 RSF1 PAGR1 BRSK2 AGPS PALM2AKAP2 CHP1 RBBP6 NHSL3 ARHGAP35 GSK3A PUM1 EHD2 CEBPZ NUMA1 BLTP1 ARHGAP21 UBAP2L CARHSP1 NUP107 CADPS ARHGAP5 DAAM2 RPUSD2 FOXP4 HABP4 CAVIN1 FOXA2 SCG3 MYH14 RBBP8 MYO9B MYH11 VPS50 TPR TOM1 CLEC16A CSTF2T DOK3 SH2D4A EPS8 CAMSAP3 GATAD2B PABIR1 CNDP2 TP53I11 RSRC2 CRK MAPK14 RBM10 SP110 MTMR10 UBFD1 KIF1B TRUB1 MCM3AP HNF1A CLIC6 CORO7 VGF BCL2L13 SUDS3 MICALL1 TRIP10 MED1 PNN NUP50 PHF2 CAMSAP1 MAP4 CDC42BPG RCC1 DYNC1LI1 CYBRD1 HNRNPLL PNKP LRATD2 SHC1 ATP8A1 PEX19 RAVER1 PPP1R12A POP1 BSN DDX42 TPI1 DOP1A CHD3 CBL ZMYM4 NOP2 PLEKHN1 PURB FILIP1L PLEKHS1 CDK17 PDHX MTMR3 NUP188 AP1M2 RAB7A SQSTM1 SRPRB KHSRP SCYL3 DSG2 PSMA5 PSMD2 TEAD3 AKAP12 TGOLN2 PSEN2 ZNF638 ARHGAP24 MYCT1 TBX3 HERC1 DENND4A SORBS2 MYEF2 NSFL1C YTHDF2 ARMC10 PRRC2C C2CD2L CDC14A CLASRP TWF1 STRN IQGAP2 WNK1 REEP4 SRPRA IBTK RUNDC3A NBAS CDR2 SSB PNISR NAGK MON1A WDR47 ATP7A RTKN RALGAPB DYNC1I2 DST ZC3H13 GJA1 ABCF1 CLASP2 RANBP3 PI4KA PAK1 MTDH CAV2 DNAJC2 MAP3K11 PUS1 MKNK1 FIP1L1 KDM5C NRDC SEPTIN8 ARHGEF17 NAB2 CANX RELCH NDRG3 PIEZO1 TPD52 VDAC2 HNRNPA2B1 ABCE1 STK10 SLC8A2 SMC4 VIRMA WDR44 USP39 IGSF11 SKIC2 THOC2 PPFIBP1 GPRC5C USP9X PARP4 EPS15L1 UBR2 CAMK2G PABPN1 SCML2 SPRED2 PRPF40A MSN BCOR ZZEF1 ALDH1A1 PCDH1 EPB41L2 RAB3GAP1 GBF1 SCAF1 ZFR DCP1A HSD17B4 GATAD2A REEP1 PCNX3 ERBIN ILF3 MIA3 ZNF106 NECTIN2 FADD MPDZ MCMBP PPP4R3A CASKIN2 SPECC1L FARP1 SRSF1 GOLGA3 PSMB10 PPAN-P2RY11 WDR7 SPATA13 RBM15 PITPNM1 LSM14A LIMA1 PALLD PGK1 ENO1 AJM1 ARHGAP39 SF3A1 RASGRF2 SCARF1 ANXA3 CTNNA2 FNDC3B NFIL3 NOP56 BUD13 GTF3C2 ERBB2 KRT7 ARHGEF12 MTMR12 RRAGB CBARP H3C15 NEK4 XRCC6 CKAP5 NOL4L PRKAR1A OXR1 VPS26B GSN PKP2 TPMT UPF1 RIC1 HNRNPD SRRM1 ARID1A CADM4 BNIP3L SOWAHC NES NEK1 ASAP1 SNTA1 C17orf75 PNPLA6 ABRAXAS2 KCTD8 RPTOR DDX41 DCAF6 MLX KIF21A VAMP4 PRRC2B SNAP23 CTNND2 PRKCA NHSL2 MTMR6 GRIPAP1 NELFB HUWE1 BCAS3 YWHAB PANK4 ARHGEF2 STARD10 ARAP1 PTPN11 SMC1A ARMCX2 PTPN1 ABCC3 NUCKS1 COPE CTIF SEPTIN9 PML METTL3 HS1BP3 BCL9L NDRG2 RAPH1 WASHC2C AHCTF1 PTGES3 SHB CLNS1A EPHB2 SLC12A4 PITPNC1 MAPRE3 RIC8A TSNAX PALS1 ARL6IP4 H1-3 APOBEC2 ESYT1 PFKFB2 MVP MED24 SEPTIN7 CPE SSR3 GPATCH8 SEC62 FLNB PIKFYVE ANK3 CDK3 CLDN3 ALDOC ATXN2L OGFR QSOX2 CNOT4 WAPL SEC16A SAAL1 PRKCD TJP3 RBM39 SLC4A4 SYNJ1 RPL5 ARHGAP12 SRCIN1 RPRD2 COPA PEBP1 C2CD5 U2AF2 RIPK3 FOXK1 ANKS1A UNK OSTM1 ZBTB14 RING1 ZMYND8 KRT19 SLC3A2 RAD23A APEH MACF1 G3BP1 ARHGEF5 ZNF827 EML4 LYN KIF1A CYLD ACD USP8 RB1CC1 TACC2 DDX47 SUPV3L1 RRP12 SLC7A2 NFYA SNRNP200 USP16 VAPB CSRP1 GSK3B RGS12 NELFA BRD9 DDX24 TJAP1 NF1 DTNA FTH1 EPB41L5 EIF4G3 AHNAK AKT1 KIAA0930 SYTL1 PRKCE PAK4 GAL INF2 MORC2 FGD3 DSTN ZNF316 ALDOA EEF1B2 RPS6 NIBAN1 PTPN12 MED15 KDM4B TBC1D15 EIF3B YIPF6 ATXN1L ITSN2 EPS8L1 TSC22D4 MCF2L PHIP LATS1 DPYSL3 DENND1A TKT SMAD2 WDR20 ACACB HRC PELP1 TP53BP2 CLASP1 ANKZF1 RBM33 NAA30 KANK4 TMCC3 ARID1B DDX21 PDLIM4 DNAJC5 CDK7 EIF4B PACSIN2 SOS1 PPP6R3 RICTOR WAC PALM ARFGAP1 SDE2 SUN2 TERF2IP VCPIP1 TMOD3 BCL6B KCNMA1 ASAP2 URI1 MFF PPFIBP2 PXN DIDO1 VRK3 HDGFL2 CASR PDLIM1 AGO2 USP7 UBR4 PSMD4 MISP ABLIM1 CSNK1G3 MYCBP2 RHBDF1 ZSWIM8 YWHAE MDP1 STK24 FRYL NMD3 PRPF31 PHLDB2 DYNC1LI2 DPF2 BCKDHA RIOK2 NECTIN3 MIOS GGA3 AKAP1 GOLM2 SND1 PLEKHG3 SORBS3 CHGA EIF3A GAREM1 HSPA5 SAFB MAGI3 F11R CRMP1 GIT1 SART3 PPIG EXOC7 UCKL1 SMCR8 PAK2 ARPC1B EBAG9 WNK2 TFPT IRAG2 SLC35B2 NKTR PDPK1 SLC1A1 PTPRN2 CRYAB PPP1R13L SMARCA2 RABEP1 PRKAR2B CPSF4 RBM27 ARHGEF11 GPI PAXX KMT2A GSTA2 FUBP1 VPS4B RPRD1B ATXN2 MAST3 NIPBL FRMD6 TRIOBP ABI1 ARHGEF6 ADGRL2 FMN2 RAP1GAP2 CCDC25 ARVCF MAST2 TOP2B SRRM2 CTR9 CTTNBP2NL FCHO2 RANBP10 SH3BP4 ZBTB4 SNTB2 REEP3 KCTD12 RAB3B HSPD1 SIPA1L1 H1-5 DHX8 OSBPL3 GRB10 AGAP3 SLC12A7 H4C15 TRIP12 FLNA EEF1D CNKSR1 PPP1R3G PCBP1 C2CD4A MSH6 TMCC1 BRD4 ELF2 RAP1GAP TMPO LOC112268437 VIM ADAM9 RBM14 M6PR EIF2AK3 SYT7 RHPN2 BET1L AKR1A1 NCOR1 PEA15 ILKAP HP1BP3 TFG RPP25 EIF5B CDKL5 HSPB6 GPRC5B TMEM115 ATF7IP DDX55 SCCPDH FAM91A1 PDS5B PHKA2 CGNL1 ANKIB1 PHC3 TRIM2 EPS15 LRCH4 C11orf58 ATL1 SUCO REPS1 MLF2 EFHD2 NEXN IGFBP5 ZNF318 SAP130 PARN TOM1L1 RALGAPA1 OCLN HDGF MAP3K21 IRF2BP2 GIGYF2 PGAM1 CIC CNOT12 RASSF6 NCK2 KMT2D SPTBN2 MPND STIM1 NEMF LRCH1 NECTIN1 AMPD2 MEN1 MARK3 ITSN1 STARD13 BPTF KAT6A BAIAP2L1 KRT17 COPB1 VARS1 PDE3A CHD9 SHROOM2 TNS3 DHX30 RAD23B UCHL3 RPS6KC1 EIF4G2 UBE2E3 KTN1 SMAP2 BYSL URGCP KRT80 MYO5A TBC1D17 ADD3 RPLP0 RRBP1 CCNL2 GPRASP2 ARFGEF3 STIM2 ACACA TTR SEPSECS STAT1 IRS1 LCOR EVA1A RNF103-CHMP3 MYBBP1A NUCLEOLIN PRPF38A HDAC7 TXNL1 PPP1R10 RRAD MGA SNTB1 PHF8 TJP2 CNKSR2 HDAC1 R3HCC1 CHERP KIAA0319L OSBPL11 RAI14 H1-10 WASHC4 CPEB4 MTMR9 TLK1 PKP4 SORBS1 DOCK2 LMNA HECW2 NEDD4L DOP1B NFATC2IP TGFB1I1 RBM17 CARMIL1 OPTN DLGAP4 NFIC TCEA1 GCG GIT2 PPIP5K2 CHMP2A ATXN7L3 BAIAP2 PARG MAP4K4 TBC1D30 USP5 SBF1 GAPVD1 SELENOF PPP1R9B BCKDK CNP ABLIM2 RAF1 STXBP5L MAP2K4 SERBP1 TXLNA TNS1 MCM2 FSD1L SIPA1L2 TLE3 ATRX GPKOW HMOX1 WFS1 EEA1 USO1 PROX1 RPS3 SACK1F PTPN23 GAD2 RPL4 USP10 PRKCH HNRNPA3 GPRIN3 TMF1 IL1RAP NFRKB WASL SF3B1 SH3BP5L DLG5 OSBPL8 CDK12 DMTN IL10RB CAMK1D TMX1 HSP90B1 ACTN4 SLC16A1 TTC7A NSUN2 YWHAZ KRT18 LCP1 ANXA4 TCP1 AKAP8 GTF2I PLEKHA1 BLTP3A NFKB1 LMO7 COBL TTC28 MYO1B FAM53C ANXA2 ZC3HAV1 FKBP15 ESF1 MUC1 FAM117B LMNB2 SYNE1 SPCS1 SLK RPS8 FERMT2 IRF2BPL KCNB2 NBEAL2 BIN1 KDF1 VPS13D ARMCX3 TERF2 PI4K2A AKAP13 THOC1 PTK2 JMJD1C BCAR1 PCNT HDAC4 BCLAF1 INTS1 USP43 GRAMD2B TFIP11 MAP3K2 PKN2 PLEKHA7 SLC4A7 TP53RK BOD1L1 ABCC1 FRY ATL3 PHLDB1 TNS2 ULK1 ABLIM3 ABI2 PHRF1 KLC2 VCAN KRT5 CCNL1 SNX2 DBN1 PARD6B R3HDM2 IGF2R PDLIM2 TASOR FRMD4A COPB2 HNRNPH2 RPS3A SARM1 SNX27 POF1B AMOTL1 NR2C2 BCAR3 FMNL2 USP47 NHERF1 SLC2A3 EVL SNX15 SORT1 RTN1 SLC16A10 RETREG2 SNRNP70 HSF1 P4HB EPB41 HMGCS1 NDRG1 RABGAP1 PHGDH PSIP1 CDH6 TMEM192 AMFR FTSJ3 MET SLC35H1 ZNF395 PRKAA1 ZDHHC20 PDLIM3 CCDC6 CNN3 TUBA1A HDLBP IQGAP1 NRBP1 GRIP1 MYO1C CHAMP1 SF1 KCNJ6 PALM3 EIF3J ITGB1 CAMK2D TMEM51 SPINDOC LNPK SETD1A NAA15 CAAP1 SMG9 AKAP7 BRD2 RNF123 FOXJ3 PCYT1A STK11IP ARAF PTPN21 PLCB4 CTNNA1 MDN1 MTMR1 FAM171A1 TJP1 MXRA7 RTN4 CDH1 RBFOX2 ATAD2B RAI1 EIF4ENIF1 PDZD8 WNK3 ABL2 PRG3 EIF2A STXBP5 SSR1 USP6NL CTPS1 SPTAN1 PTPRK FAM13A MLXIP CHMP7 SLC35D3 PPP2R5A ATF7 PTPRM MTMR7 HEBP2 HLA-B GOLGB1 TSC1 DPM1 CFL2 RMDN3 GOLGA4 PDLIM5 RAB3IP EDC4 ZC3H18 PRKDC GAB2 BAZ1A PRKAR2A TMEM102 LMBRD2 RSL1D1 EXOC1 ADAM17 FLII HNRNPH1 ATG9A PLEKHA5 TMEM45B ZFC3H1 ENSA EP300 GRB14 ZNF148 GYS1 WTAP HNF4G NELFE MAP4K3 KRR1 PYGO2 MARK2 CAP1 MTUS2 NKAP LMCD1 DYRK1A ADCY6 MAP1A EVA1B HCFC1 TRAPPC8 RBMX ITGA2 KDM6A H1-2 IARS1 TP53BP1 TRA2B TBC1D4 AHDC1 PCLO CDYL TAMALIN KMT2C LEO1 RRP9 NCK1 EPB41L3 XRN2 MYL12A PLCL2 SLC12A6 ZNF446 KPNA6 RUFY3 RFX1 SCG2 TIAM1 MEF2D SYTL4 AMOTL2 SYNPO2 UBE4B RIMBP2 LAD1 PACS1 CAV1 LEMD2 EZR PSMA3 STK3 SLC9A1 THRAP3 TTLL12 TYMP YRDC PDHA1 TNIK DBNL CNKSR3 ZBTB20 RALBP1 TNRC18 CDK13 PLS3 SCAMP2 TPD52L2 WDR26 CCNK RGPD2 TG FKBP5 RPRD1A DHX29 HTT CC2D1A NFATC4 ACBD3 SLC7A8 SAMD4A DNM1L REV3L RAB11FIP5 DOCK6 TNRC6C ARHGAP29 DNAJA2 SH2D3A NUP214 CDCP1 SIK3 CTNNAL1 EXOSC9 KSR1 ASMTL LARP1 TOE1 IFI16 ARHGAP20 CHCHD3 IRF2BP1 XPR1 TOMM70 MAP3K13 NAF1 CCDC88A CLINT1 SCAF8 RPS27 OXSR1 BET1 TRAFD1 GREM2 ANKRD28 SRF ANK2 PRPF6 ADGRG2 CLN3 CST3 JCAD RIPK2 KRT8 SYNM AP2M1 UCK1 CDC23 BBX EML3 TRAPPC12 ILRUN PKP3 HIC1

Column: mmc3.xlsx-KSEA_Spike-Kinase
Caption: bars, 5 μm (C and E). See also Figures S3–S5 and Tables 2, S1, **S2**  Table S2. Predicted kinase activity, related to Figures 4 and S4Kinase activity as predicted by KSEA of various kinases in human islet cells treated with purified Spike protein (KSEA.Spike) or SARS-CoV-2 (KSEA.Sars). Kinase activity is reported as ES as calculated by weighted Kolmogorov-Smirnov statistics
Genes (67): PRKCH PRKCZ MAP2K1 CSNK2A2 MAPK8 PLK1 PAK1 DMPK GSK3B STK11 GSK3A CDK4 CDK1 CAMK2G CAMK2B MAPK1 PRKCA PRKCB PRKD1 CHEK1 SGK1 PAK4 CDK6 GRK2 PRKG2 MAPK14 CSNK1E MAPK9 MAPK11 MTOR CSNK1A1 MAPKAPK2 PAK2 PRKCQ CLK1 PRKACG CAMK2A PRKCE PAK3 PDK1 RPS6KA3 CSNK2A1 PRKCD MAPK3 RPS6KA1 RPS6KA2 CDK7 PRKCI PRKCG CDK2 PRKAA2 MAPK12 NEK2 CSNK1D PRKDC PRKACA TTK MAPK10 ATM AKT2 DAPK1 TGFBR2 HIPK2 CDK5 PRKACB AKT1 PRKAA1

Column: mmc3.xlsx-KSEA_Sars-Kinase
Genes (82): CSNK2A2 PRKDC MAPK12 CAMK2G PAK4 CHUK AURKB TGFBR2 AKT2 STK11 CSNK1E CAMK2D PRKACG CDK2 PRKCZ DMPK CDC42BPA CHEK1 MAPK10 SGK1 GSK3B PRKAA2 PRKD1 CAMK2B PRKCH RPS6KA1 HIPK2 CLK1 GSK3A PRKCB STK3 MAPK14 PRKAA1 AKT3 PRKCG CILK1 MAPK1 CDK1 IKBKB PRKCI GRK2 MAP2K1 PRKCQ PLK1 MAPK11 CAMK2A CSNK1D SRC PRKACA CAMK4 CDK7 PRKCE MAPK3 CDK4 RPS6KA3 NLK RPS6KB2 ROCK1 CDK5 CDK6 PAK1 PAK3 TTK ATM MAPKAPK2 PRKCA PRKACB AKT1 RPS6KB1 NEK2 PRKCD MAPK7 CSNK1A1 MAPK8 MAPK13 PDK1 CLK4 PAK2 MAPK9 CSNK2A1 MTOR RPS6KA2
